Paper: PMC9655457
Gene lists read by software from the paper's tables and supplementary files (Rummagene). Names were converted to human gene symbols, whatever the organism studied; row order is not kept.

Column: cells-11-03432.nxml--ID
Caption: shown in Figure 2A, with p < 0.05 for two genes, NAGLU and TP53 (**Table 2**)  Descriptions of CCGs of the risk score model in Cox proportional hazard regression analysisATRAANATNAGLUPPARGTP53SUMO1
Genes (6): AANAT ATR SUMO1 NAGLU PPARG TP53
